Source: Rummagene, which extracts columns of genes from supplementary tables. Genes are given as human symbols even where the study used another organism, and not in the table's order.

Genes (19): TOPAZ1 TNN CIT CENPE NR4A2 CXCL2 GPX2 GAPDH NRK NPR3 NWD1 RSAD2 CBR4 MX1 PDZD9 FCN2 IFI6 ALDH5A1 ZFY
Column: Table_6.DOCX-0-Name
Caption: GAPDH (glyceraldehyde-3-phosphate dehydrogenase) was used as the internal reference gene. Premiers were summarized in **Supplementary Table 6**  Information of premiers used for qRT-PCR  Click here for additional data file

Paper: PMC7717936
